Source: Rummagene, which extracts columns of genes from supplementary tables. Genes are given as human symbols even where the study used another organism, and not in the table's order.

Genes (8): SLC5A8, HK2, HIF1A, ACTB, SLC2A2, HK1, SLC2A1, HK3
Column: Supplementary_Data2.pdf-0-Gene

Paper: PMC12062862
